Paper: PMC11578329
Gene lists read by software from the paper's tables and supplementary files (Rummagene). Names were converted to human gene symbols, whatever the organism studied; row order is not kept.

Column: ADVS-11-2406670-s002.xlsx-ST20-Table_S20_Prioritized_genes_from_GWAS_of_MetaboAgeMort_by_functional_mapping
Genes (543): AARS1, ABCA1, ABCB11, ABHD16B, ACAA2, ACAD10, ACD, ACHE, ACSL5, ACTMAP, ADAMTS4, ADAMTSL4, ADAR, ADCY4, ADO, AHNAK, AHSG, AKNA, ALDH1A2, ALDH2, AMIGO3, ANGPTL3, ANKDD1B, ANKRD31, ANXA9, AP1G1, AP5B1, APOA1, APOA2, APOA4, APOBR, APOC3, AQP10, ARFRP1, ARG1, ARID1A, ARID4A, ARID5B, ARMH4, ARNT, ATG4C, ATP2A1, ATP5MC1, ATP6V0A1, ATP6V0D1, ATP8B2, ATXN1L, ATXN2, ATXN2L, AXL, B3GALT4, B3GNT8, B4GALT3, BANK1, BCAR1, BCKDHA, BEST1, BFAR, BLTP3A, BLVRB, BMERB1, BMP8A, BNC2, BNIPL, BOLA2B, BRAP, C16orf86, C18orf32, C19orf47, C1orf56, CALB2, CALCOCO2, CAMKV, CARMIL2, CAVIN1, CCDC116, CCND3, CD19, CD2BP2, CD300LF, CD300LG, CDC42SE1, CDH1, CDHR4, CEACAM21, CEACAM4, CENPT, CERS2, CERT1, CETP, CFAP53, CFAP97D1, CHRNB2, CHST4, CLEC18C, CLN3, CMTR2, CNIH2, CNPY3, COG4, COG8, COL27A1, COQ8B, CORO1A, CPS1, CPSF7, CPT1A, CTCF, CTCFL, CTRB1, CTRB2, CTRL, CTSK, CTSS, CXXC1, CYB561A3, CYB5B, CYP2A13, CYP2A6, CYP2A7, CYP2B6, CYP2F1, CYP2S1, DAGLA, DAGLB, DAXX, DDB1, DDX19A, DDX19B, DDX24, DDX28, DGAT2, DHODH, DHX38, DMAC2, DNAJB11, DNAJC1, DOCK7, DPEP2, DPEP3, DUS2, DUSP3, DYM, E2F4, ECM1, EDC4, EGLN2, EGR2, EIF3C, EIF3CL, ELMO3, ENKD1, ENPP3, ENSA, ERICH4, ESRP2, EXOC3L1, EXOSC5, EXOSC6, FADS1, FADS2, FADS3, FAM220A, FCER1G, FCSK, FEN1, FETUB, FMO3, FRS3, FTH1, G6PC2, GABPB2, GALNT2, GCNT4, GFOD2, GHDC, GIP, GMEB2, GMPPB, GNAT1, GNMT, GOLPH3L, GPAM, GPATCH3, GPN2, GRID1, GSG1L, HECTD4, HERPUD1, HEYL, HIVEP2, HLX, HMGA2, HMGCR, HNF4A, HNRNPUL1, HORMAD1, HP, HPCAL4, HPR, HSD11B2, HTR4, HYDIN, IFI27L1, IGF2BP1, IGF2BP2, IGHMBP2, IL1RN, IL27, IL34, IL36B, IL36RN, IL38, IL6R, ILRUN, INCENP, INKA1, INTS10, IP6K1, IST1, ITPKA, ITPKC, JMJD1C, KAT5, KCNJ12, KCTD19, KDELR2, KDF1, KLC2, KLHDC9, LAT, LCAT, LEPR, LIME1, LIPA, LIPC, LIPG, LPA, LPIN2, LPL, LRP5, LRRC10B, LRRC36, LTBP4, LTK, LYSMD1, MACF1, MAP3K11, MAPK4, MAPKAPK5, MARF1, MARVELD3, MBD1, MBNL1, MCL1, ME2, MED20, MED23, MFSD2A, MIA, MINDY1, MLLT10, MLLT11, MOGAT2, MON1A, MPP3, MPV17L, MRGPRD, MRGPRF, MRPL21, MSL2, MST1, MST1R, MTARC1, MTSS2, MUC3A, MYCL, MYH11, MYL11, MYO5B, MYRF, NAA25, NDE1, NDUFAF1, NDUFS2, NFAT5, NFATC2IP, NFATC3, NFATC4, NHERF1, NIP7, NIT1, NLRC5, NLRP2, NLRP3, NOB1, NOMO1, NPIPA1, NPIPA5, NPIPB6, NPIPB7, NPIPB8, NPIPB9, NQO1, NR0B2, NR1I3, NRBF2, NRN1L, NT5C1A, NTAN1, NUDC, NUMBL, NUPR1, NUTF2, NYNRIN, OR2B11, ORM1, ORM2, OTUB2, OVOL1, PABPC4, PACS1, PACSIN1, PAFAH1B2, PARD6A, PARN, PCCB, PCDH17, PCNX3, PCP4L1, PCSK7, PCSK9, PDPR, PDXDC1, PEX6, PFDN2, PFDN6, PGC, PGS1, PHLPP2, PIGV, PLA2G10, PLA2G15, PLD3, PLEKHG4, PLEKHH3, PLG, PMFBP1, POC5, POLK, PPIE, PPM1K, PPOX, PPP1R3A, PPP2R3A, PPP2R5D, PPP4R4, PPP6R3, PRUNE1, PSD4, PSKH1, PSMA3, PSMB10, PSMC4, PTCRA, PTPN11, PURG, RAB1B, RAB37, RAB3IL1, RAB4B, RABEP2, RAC1, RAMP2, RANBP10, RBM5, RBM6, REEP3, RELA, RERE, RETREG3, REV3L, RGL2, RIMBP3C, RIPK3, RNASEH2C, RNF123, RNF214, RPH3A, RPL17, RPL17-C18orf32, RPL6, RPRD2, RPS18, RRN3, RTEL1, RTF1, RTKN2, SALL1, SART1, SAXO4, SBK1, SCGB1A1, SCGB1D1, SCGB1D2, SCGB2A1, SCGB2A2, SDHAF2, SEMA3F, SEMA6C, SENP2, SERPINA1, SERPINA10, SERPINA11, SERPINA6, SERPINA9, SERTAD3, SETDB1, SF3B3, SFN, SGF29, SGTA, SH2B1, SH2B3, SHE, SHKBP1, SIDT2, SIK3, SIPA1, SKA1, SKIDA1, SLC12A4, SLC12A9, SLC16A10, SLC1A4, SLC22A2, SLC22A3, SLC2A4RG, SLC39A3, SLC39A8, SLC45A1, SLC60A2, SLC7A6, SLC7A6OS, SLX1A, SMAD7, SNF8, SNRPA, SNRPC, SNTB2, SOCS3, SOST, SPC25, SPHKAP, SPNS1, SPTBN4, SPTLC3, SRRT, ST3GAL2, STAG1, STAT3, STAT5B, STMN3, SULF2, SULT1A1, SULT1A2, SULT1A3, SYT7, TAGLN, TANGO6, TARS2, TAT, TBC1D10B, TDRD10, TERF2, TESMIN, TFEB, TGFB1, THAP11, THOP1, TIPE2, TKFC, TMED6, TMEM138, TMEM151A, TMEM161B, TMEM216, TMEM258, TMEM91, TMOD4, TMPO, TMPRSS11E, TNFRSF6B, TOMM20L, TOMM40L, TOMM6, TPPP3, TRAF3IP2, TRAFD1, TRAIP, TRIP6, TRIT1, TSNAXIP1, TTLL6, TUBG2, TUFM, TXNL4B, UBA7, UBE2L3, UBE2Q1, UBE2Z, UFC1, UFSP1, UGT2B17, USP1, USP21, USP49, UTP4, UVRAG, VAC14, VPS4A, VPS52, VPS72, WAPL, WDR46, WHRN, WRN, WWP2, XPO6, YDJC, YIF1A, ZBTB46, ZDHHC1, ZDHHC18, ZFHX3, ZGPAT, ZNF19, ZNF23, ZNF365, ZNF546, ZNF780A, ZNF780B, ZNF821

Column: ADVS-11-2406670-s002.xlsx-ST20-Unnamed_1
Genes (545): AARS1, ABCA1, ABCB11, ABHD16B, ACAA2, ACAD10, ACD, ACHE, ACSL5, ACTMAP, ADAMTS4, ADAMTSL4, ADAR, ADCY4, ADO, AHNAK, AHSG, AKNA, ALDH1A2, ALDH2, AMIGO3, ANGPTL3, ANKDD1B, ANKRD31, ANXA9, AP1G1, AP5B1, APOA1, APOA2, APOA4, APOBR, APOC3, AQP10, ARFRP1, ARG1, ARID1A, ARID4A, ARID5B, ARMH4, ARNT, ATG4C, ATP2A1, ATP5MC1, ATP6V0A1, ATP6V0D1, ATP8B2, ATXN1L, ATXN2, ATXN2L, AXL, B3GALT4, B3GNT8, B4GALT3, BANK1, BCAR1, BCKDHA, BEST1, BFAR, BLTP3A, BLVRB, BMERB1, BMP8A, BNC2, BNIPL, BOLA2B, BRAP, C16orf86, C18orf32, C19orf47, C1orf56, CALB2, CALCOCO2, CAMKV, CARMIL2, CAVIN1, CCDC116, CCND3, CD19, CD2BP2, CD300LF, CD300LG, CDC42SE1, CDH1, CDHR4, CEACAM21, CEACAM4, CENPT, CERS2, CERT1, CETP, CFAP53, CFAP97D1, CHRNB2, CHST4, CLEC18C, CLN3, CMTR2, CNIH2, CNPY3, COG4, COG8, COL27A1, COQ8B, CORO1A, CPS1, CPSF7, CPT1A, CTCF, CTCFL, CTRB1, CTRB2, CTRL, CTSK, CTSS, CXXC1, CYB561A3, CYB5B, CYP2A13, CYP2A6, CYP2A7, CYP2B6, CYP2F1, CYP2S1, DAGLA, DAGLB, DAXX, DDB1, DDX19A, DDX19B, DDX24, DDX28, DGAT2, DHODH, DHX38, DMAC2, DNAJB11, DNAJC1, DOCK7, DPEP2, DPEP3, DUS2, DUSP3, DYM, E2F4, ECM1, EDC4, EGLN2, EGR2, EIF3C, EIF3CL, ELMO3, ENKD1, ENPP3, ENSA, ERICH4, ESRP2, EXOC3L1, EXOSC5, EXOSC6, FADS1, FADS2, FADS3, FAM220A, FCER1G, FCGBP, FCSK, FEN1, FETUB, FMO3, FRS3, FTH1, G6PC2, GABPB2, GALNT2, GCNT4, GFOD2, GHDC, GIP, GMEB2, GMPPB, GNAT1, GNMT, GOLPH3L, GPAM, GPATCH3, GPN2, GRID1, GSG1L, HECTD4, HERPUD1, HEYL, HIVEP2, HLX, HMGA2, HMGCR, HNF4A, HNRNPUL1, HORMAD1, HP, HPCAL4, HPR, HSD11B2, HTR4, HYDIN, IFI27L1, IGF2BP1, IGF2BP2, IGHMBP2, IL1RN, IL27, IL34, IL36B, IL36RN, IL38, IL6R, ILRUN, INCENP, INKA1, INTS10, IP6K1, IST1, ITPKA, ITPKC, JMJD1C, KAT5, KCNJ12, KCTD19, KDELR2, KDF1, KLC2, KLHDC9, LAT, LCAT, LEPR, LIME1, LIPA, LIPC, LIPG, LPA, LPIN2, LPL, LRP5, LRRC10B, LRRC36, LTBP4, LTK, LYSMD1, MACF1, MAP3K11, MAPK4, MAPKAPK5, MARF1, MARVELD3, MBD1, MBNL1, MCL1, ME2, MED20, MED23, MFSD2A, MIA, MINDY1, MLLT10, MLLT11, MOGAT2, MON1A, MPP3, MPV17L, MRGPRD, MRGPRF, MRPL21, MSL2, MST1, MST1R, MTSS2, MUC3A, MYCL, MYH11, MYL11, MYO5B, MYRF, NAA25, NDE1, NDUFAF1, NDUFS2, NFAT5, NFATC2IP, NFATC3, NFATC4, NHERF1, NIP7, NIT1, NLRC5, NLRP2, NLRP3, NOB1, NOMO1, NPIPA1, NPIPA5, NPIPB6, NPIPB7, NPIPB8, NPIPB9, NQO1, NR0B2, NR1I3, NRBF2, NRN1L, NT5C1A, NTAN1, NUDC, NUMBL, NUPR1, NUTF2, NYNRIN, OR2B11, ORM1, ORM2, OTUB2, OVOL1, PABPC4, PACS1, PACSIN1, PAFAH1B2, PARD6A, PARN, PCCB, PCDH17, PCNX3, PCP4L1, PCSK7, PCSK9, PDPR, PDXDC1, PEX6, PFDN2, PFDN6, PGC, PGS1, PHLPP2, PIGV, PLA2G10, PLA2G15, PLD3, PLEKHG4, PLEKHH3, PLG, PMFBP1, POC5, POLK, PPIE, PPM1K, PPOX, PPP1R3A, PPP2R3A, PPP2R5D, PPP4R4, PPP6R3, PRICKLE4, PRUNE1, PSD4, PSKH1, PSMA3, PSMB10, PSMC4, PTCRA, PTPN11, PURG, RAB1B, RAB37, RAB3IL1, RAB4B, RABEP2, RAC1, RAMP2, RANBP10, RBM5, RBM6, REEP3, RELA, RERE, RETREG3, REV3L, RGL2, RIMBP3C, RIPK3, RNASEH2C, RNF123, RNF214, RPH3A, RPL17, RPL17-C18orf32, RPL6, RPRD2, RPS18, RRN3, RTEL1, RTF1, RTKN2, SALL1, SART1, SAXO4, SBK1, SCGB1A1, SCGB1D1, SCGB1D2, SCGB2A1, SCGB2A2, SCNM1, SDHAF2, SEMA3F, SEMA6C, SENP2, SERPINA1, SERPINA10, SERPINA11, SERPINA6, SERPINA9, SERTAD3, SETDB1, SF3B3, SFN, SGF29, SGTA, SH2B1, SH2B3, SHE, SHKBP1, SIDT2, SIK3, SIPA1, SKA1, SKIDA1, SLC12A4, SLC12A9, SLC16A10, SLC1A4, SLC22A2, SLC22A3, SLC2A4RG, SLC39A3, SLC39A8, SLC45A1, SLC60A2, SLC7A6, SLC7A6OS, SLX1A, SMAD7, SNF8, SNRPA, SNRPC, SNTB2, SOCS3, SOST, SPC25, SPHKAP, SPNS1, SPTBN4, SPTLC3, SRRT, ST3GAL2, STAG1, STAT3, STAT5B, STMN3, SULF2, SULT1A1, SULT1A2, SULT1A3, SYT7, TAGLN, TANGO6, TARS2, TAT, TBC1D10B, TDRD10, TERF2, TESMIN, TFEB, TGFB1, THAP11, THOP1, TIPE2, TKFC, TMED6, TMEM138, TMEM151A, TMEM161B, TMEM216, TMEM258, TMEM91, TMOD4, TMPO, TMPRSS11E, TNFRSF6B, TOMM20L, TOMM40L, TOMM6, TPPP3, TRAF3IP2, TRAFD1, TRAIP, TRIP6, TRIT1, TSNAXIP1, TTLL6, TUBG2, TUFM, TXNL4B, UBA7, UBE2L3, UBE2Q1, UBE2Z, UFC1, UFSP1, UGT2B17, USP1, USP21, USP49, UTP4, UVRAG, VAC14, VPS4A, VPS52, VPS72, WAPL, WDR46, WHRN, WRN, WWP2, XPO6, YDJC, YIF1A, ZBTB46, ZDHHC1, ZDHHC18, ZFHX3, ZGPAT, ZNF19, ZNF23, ZNF365, ZNF546, ZNF780A, ZNF780B, ZNF821

Column: ADVS-11-2406670-s002.xlsx-ST20-Unnamed_8
Genes (546): AARS1, ABCA1, ABCB11, ABHD16B, ACAA2, ACAD10, ACD, ACHE, ACSL5, ACTMAP, ADAMTS4, ADAMTSL4, ADAR, ADCY4, ADO, AHNAK, AHSG, AKNA, ALDH1A2, ALDH2, AMIGO3, ANGPTL3, ANKDD1B, ANKRD31, ANXA9, AP1G1, AP5B1, APOA1, APOA2, APOA4, APOBR, APOC3, AQP10, ARFRP1, ARG1, ARID1A, ARID4A, ARID5B, ARMH4, ARNT, ATG4C, ATP2A1, ATP5MC1, ATP6V0A1, ATP6V0D1, ATP8B2, ATXN1L, ATXN2, ATXN2L, AXL, B3GALT4, B3GNT8, B4GALT3, BANK1, BCAR1, BCKDHA, BEST1, BFAR, BLTP3A, BLVRB, BMERB1, BMP8A, BNC2, BNIPL, BOLA2B, BRAP, C16orf86, C18orf32, C19orf47, C1orf56, CALB2, CALCOCO2, CAMKV, CARMIL2, CAVIN1, CCDC116, CCND3, CD19, CD2BP2, CD300LF, CD300LG, CDC42SE1, CDH1, CDHR4, CEACAM21, CEACAM4, CENPT, CERS2, CERT1, CETP, CFAP53, CFAP97D1, CHRNB2, CHST4, CLEC18C, CLN3, CMTR2, CNIH2, CNPY3, COG4, COG8, COL27A1, COQ8B, CORO1A, CPS1, CPSF7, CPT1A, CTCF, CTCFL, CTRB1, CTRB2, CTRL, CTSK, CTSS, CXXC1, CYB561A3, CYB5B, CYP2A13, CYP2A6, CYP2A7, CYP2B6, CYP2F1, CYP2S1, DAGLA, DAGLB, DAXX, DDB1, DDX19A, DDX19B, DDX24, DDX28, DGAT2, DHODH, DHX38, DMAC2, DNAJB11, DNAJC1, DOCK7, DPEP2, DPEP3, DUS2, DUSP3, DYM, E2F4, ECM1, EDC4, EGLN2, EGR2, EIF3C, EIF3CL, ELMO3, ENKD1, ENPP3, ENSA, ERICH4, ESRP2, EXOC3L1, EXOSC5, EXOSC6, FADS1, FADS2, FADS3, FAM220A, FCER1G, FCGBP, FCSK, FEN1, FETUB, FMO3, FNDC3A, FRS3, FTH1, G6PC2, GABPB2, GALNT2, GCNT4, GFOD2, GHDC, GIP, GMEB2, GMPPB, GNAT1, GNMT, GOLPH3L, GPAM, GPATCH3, GPN2, GRID1, GSG1L, HECTD4, HERPUD1, HEYL, HIVEP2, HLX, HMGA2, HMGCR, HNF4A, HNRNPUL1, HORMAD1, HP, HPCAL4, HPR, HSD11B2, HTR4, HYDIN, IFI27L1, IGF2BP1, IGF2BP2, IGHMBP2, IL1RN, IL27, IL34, IL36B, IL36RN, IL38, IL6R, ILRUN, INCENP, INKA1, INTS10, IP6K1, IST1, ITPKA, ITPKC, JMJD1C, KAT5, KCNJ12, KCTD19, KDELR2, KDF1, KLC2, KLHDC9, LAT, LCAT, LEPR, LIME1, LIPA, LIPC, LIPG, LPA, LPIN2, LPL, LRP5, LRRC10B, LRRC36, LTBP4, LTK, LYSMD1, MACF1, MAP3K11, MAPK4, MAPKAPK5, MARF1, MARVELD3, MBD1, MBNL1, MCL1, ME2, MED20, MED23, MFSD2A, MIA, MINDY1, MLLT10, MLLT11, MOGAT2, MON1A, MPP3, MPV17L, MRGPRD, MRGPRF, MRPL21, MSL2, MST1, MST1R, MTSS2, MUC3A, MYCL, MYH11, MYL11, MYO5B, MYRF, NAA25, NDE1, NDUFAF1, NDUFS2, NFAT5, NFATC2IP, NFATC3, NFATC4, NHERF1, NIP7, NIT1, NLRC5, NLRP2, NLRP3, NOB1, NOMO1, NPIPA1, NPIPA5, NPIPB6, NPIPB7, NPIPB8, NPIPB9, NQO1, NR0B2, NR1I3, NRBF2, NRN1L, NT5C1A, NTAN1, NUDC, NUMBL, NUPR1, NUTF2, NYNRIN, OR2B11, ORM1, ORM2, OTUB2, OVOL1, PABPC4, PACS1, PACSIN1, PAFAH1B2, PARD6A, PARN, PCCB, PCDH17, PCNX3, PCP4L1, PCSK7, PCSK9, PDPR, PDXDC1, PEX6, PFDN2, PFDN6, PGC, PGS1, PHLPP2, PIGV, PLA2G10, PLA2G15, PLD3, PLEKHG4, PLEKHH3, PLG, PMFBP1, POC5, POLK, PPIE, PPM1K, PPOX, PPP1R3A, PPP2R3A, PPP2R5D, PPP4R4, PPP6R3, PRICKLE4, PRUNE1, PSD4, PSKH1, PSMA3, PSMB10, PSMC4, PTCRA, PTPN11, PURG, RAB1B, RAB37, RAB3IL1, RAB4B, RABEP2, RAC1, RAMP2, RANBP10, RBM5, RBM6, REEP3, RELA, RERE, RETREG3, REV3L, RGL2, RIMBP3C, RIPK3, RNASEH2C, RNF123, RNF214, RPH3A, RPL17, RPL17-C18orf32, RPL6, RPRD2, RPS18, RRN3, RTEL1, RTF1, RTKN2, SALL1, SART1, SAXO4, SBK1, SCGB1A1, SCGB1D1, SCGB1D2, SCGB2A1, SCGB2A2, SCNM1, SDHAF2, SEMA3F, SEMA6C, SENP2, SERPINA1, SERPINA10, SERPINA11, SERPINA6, SERPINA9, SERTAD3, SETDB1, SF3B3, SFN, SGF29, SGTA, SH2B1, SH2B3, SHE, SHKBP1, SIDT2, SIK3, SIPA1, SKA1, SKIDA1, SLC12A4, SLC12A9, SLC16A10, SLC1A4, SLC22A2, SLC22A3, SLC2A4RG, SLC39A3, SLC39A8, SLC45A1, SLC60A2, SLC7A6, SLC7A6OS, SLX1A, SMAD7, SNF8, SNRPA, SNRPC, SNTB2, SOCS3, SOST, SPC25, SPHKAP, SPNS1, SPTBN4, SPTLC3, SRRT, ST3GAL2, STAG1, STAT3, STAT5B, STMN3, SULF2, SULT1A1, SULT1A2, SULT1A3, SYT7, TAGLN, TANGO6, TARS2, TAT, TBC1D10B, TDRD10, TERF2, TESMIN, TFEB, TGFB1, THAP11, THOP1, TIPE2, TKFC, TMED6, TMEM138, TMEM151A, TMEM161B, TMEM216, TMEM258, TMEM91, TMOD4, TMPO, TMPRSS11E, TNFRSF6B, TOMM20L, TOMM40L, TOMM6, TPPP3, TRAF3IP2, TRAFD1, TRAIP, TRIP6, TRIT1, TSNAXIP1, TTLL6, TUBG2, TUFM, TXNL4B, UBA7, UBE2L3, UBE2Q1, UBE2Z, UFC1, UFSP1, UGT2B17, USP1, USP21, USP49, UTP4, UVRAG, VAC14, VPS4A, VPS52, VPS72, WAPL, WDR46, WHRN, WRN, WWP2, XPO6, YDJC, YIF1A, ZBTB46, ZDHHC1, ZDHHC18, ZFHX3, ZGPAT, ZNF19, ZNF23, ZNF365, ZNF546, ZNF780A, ZNF780B, ZNF821

Column: ADVS-11-2406670-s002.xlsx-ST29-Table_S29_Prioritized_genes_from_GWAS_of_MetaboHealth_score_by_functional_mapping
Genes (413): AARS1, ABCA10, ABCA5, ABCA6, ABCA9, ABCB11, ABCG2, ABI2, ACADVL, ACAT2, ACD, ACOT8, ACTMAP, ADAR, AGPAT4, AHSG, AKNA, AKR1A1, ALDH1A2, AMIGO3, AMT, ANGPTL3, AP1G1, APOA4, APOA5, APOB, APOBR, APOC3, AQP9, ARHGAP10, ASB2, ASCL1, ATG4C, ATP2A1, ATP6V0A1, ATP6V0D1, ATP8B2, ATXN1L, ATXN2L, B3GALT4, BSN, BUD13, C16orf86, CALB2, CALML6, CAMK2B, CAMKV, CARF, CARMIL1, CARMIL2, CATSPER2, CAVIN1, CCND3, CD19, CD300LF, CDHR4, CDK11A, CELSR3, CENPT, CFAP74, CFH, CFHR1, CFHR2, CFHR3, CFHR4, CHRNB2, CHST4, CKMT1A, CKMT1B, CLDN7, CLEC18C, CLN3, CLOCK, CMTR2, COBLL1, COG4, COL27A1, COQ8B, CTCF, CTSA, CUTA, CYP20A1, DAG1, DAGLB, DAXX, DCPS, DDX19A, DDX19B, DDX24, DDX28, DGAT2, DHODH, DHX38, DLG4, DNAJB11, DNAJC1, DNTTIP1, DOCK7, DPEP2, DPEP3, DUS2, DVL2, DYM, E2F4, EGLN2, EIF2B4, EIF3C, EIF3CL, EIF3J, ELL3, ELMO3, ELP5, ENKD1, ENTR1, EXOC3L1, EXOSC6, FAM117B, FAM13A, FCSK, FETUB, FMO3, FRMD5, FRS3, G6PC2, GCK, GCKR, GFOD2, GIMAP4, GIMAP6, GIMAP7, GLS2, GMPPB, GNB1, GOLM2, GPBP1L1, GPR180, GRHL3, GSG1L, H1-1, H1-2, H1-6, H2AC1, H2AC6, H2BC1, H2BC4, H4C3, HBS1L, HFE, HMGA2, HNF4A, HP, HPDL, HPR, HSD11B2, HYCC1, HYDIN, HYKK, HYPK, ICA1L, IFI27L1, IFI27L2, IGF2R, IL1RN, IL27, IL34, IL36A, IL36B, IL36G, IL36RN, IL38, IL6, IL6R, INKA1, INPP5E, IP6K1, IP6K2, IREB2, IRF5, IST1, ITPKC, KCNQ5, KCNT2, KCTD17, KCTD19, KDELR2, KIFC1, KLHL27, LAT, LCMT2, LEPR, LEPROT, LIPC, LIPG, LPA, LRRC36, LRRC41, LTBP4, MAP1A, MAP2K6, MAP3K4, MAPDA, MARVELD3, MAST2, MBNL1, MED20, MFAP1, MIA, MIP, MLLT10, MMACHC, MMP9, MOGAT2, MON1A, MST1, MST1R, MTSS2, MUTYH, MYO5B, NADK, NBEAL1, NCKIPSD, NEURL2, NFAT5, NFATC2IP, NFATC3, NHERF1, NICN1, NIPAL3, NLRP3, NMU, NOB1, NOSTRIN, NOTCH1, NPIPB6, NPIPB7, NPIPB8, NPIPB9, NSMCE2, NUMBL, NUPR1, OR2B11, ORM1, ORM2, OTUB2, PAFAH1B2, PAH, PARD6A, PCIF1, PCSK6, PDCL2, PDIA3, PDPR, PFDN6, PFKFB4, PGC, PHF1, PHF23, PHLPP2, PIK3R3, PLA2G15, PLEKHG4, PLEKHH3, PLG, PLTP, PMF1, PMF1-BGLAP, PMFBP1, PMPCA, PNLDC1, POMGNT1, PPIP5K1, PPM1G, PPM1K, PPP4R4, PRDX1, PRKN, PRMT7, PSD4, PSMC4, RAB37, RAB4B, RABEP2, RAC1, RAMP2, RANBP10, RBM6, RBMS2, RETREG3, RGL2, RHOA, RIN3, RIPOR2, RNF123, RPS18, RSPO3, RUNX3, SALL1, SBK1, SCGN, SEC16A, SERF2, SERINC4, SERPINA1, SERPINA10, SERPINA11, SERPINA6, SERPINA9, SF3B3, SGF29, SH2B1, SH2D7, SHE, SHKBP1, SIDT2, SKIDA1, SLC12A4, SLC12A5, SLC17A1, SLC17A2, SLC17A3, SLC17A4, SLC1A4, SLC22A1, SLC22A2, SLC22A3, SLC2A4, SLC7A6, SLC7A6OS, SMPD3, SNRPA, SNX13, SNX17, SNX21, SPATA25, SPC25, SPG11, SPNS1, SPRYD4, SPTBN4, SRD5A3, SRRM1, ST3GAL2, ST3GAL4, STPG1, STRC, SULT1A1, SULT1A2, SYNGAP1, TAPBP, TAT, TBC1D2B, TCTA, TDRD10, TESK2, TFEB, TGDS, TMEM165, TMEM52, TMEM69, TMPRSS6, TNNC2, TOE1, TOMM6, TOMM7, TP53BP1, TPPP3, TRAIP, TRIM38, TSNAXIP1, TSPAN1, TTBK2, TUBG2, TUBGCP4, TUFM, TXNL4B, UBA7, UBE2C, UBE2Q1, UBR1, UQCRH, USP1, USP4, USP49, UVRAG, VAC14, VPS52, WDR12, WDR46, WDR76, WFDC3, WFDC9, WHRN, WTAP, WWP2, XPO6, YBX2, YKT6, ZBTB22, ZDHHC1, ZFHX3, ZNF19, ZNF23, ZNF335, ZNF513, ZNF546, ZNF664, ZNF780A, ZNF780B, ZNF821, ZPR1, ZSCAN29, ZSWIM1, ZSWIM3

Column: ADVS-11-2406670-s002.xlsx-ST29-Unnamed_1
Genes (424): AARS1, ABCA10, ABCA5, ABCA6, ABCA9, ABCB11, ABCG2, ABI2, ACADVL, ACAT2, ACD, ACOT8, ACTMAP, ADAR, AGPAT4, AHSG, AKNA, AKR1A1, ALDH1A2, AMIGO3, AMT, ANGPTL3, AP1G1, APOA4, APOA5, APOB, APOBR, APOC3, AQP9, ARHGAP10, ASB2, ASCL1, ATG4C, ATP2A1, ATP6V0A1, ATP6V0D1, ATP8B2, ATXN1L, ATXN2L, B3GALT4, BSN, BUD13, C16orf86, CALB2, CALML6, CAMK2B, CAMKV, CARF, CARMIL1, CARMIL2, CATSPER2, CAVIN1, CCDC163, CCND3, CD19, CD300LF, CDHR4, CDK11A, CELSR3, CENPT, CFAP74, CFH, CFHR1, CFHR2, CFHR3, CFHR4, CHRNB2, CHST4, CKMT1A, CKMT1B, CLDN7, CLEC18C, CLN3, CLOCK, CMTR2, COBLL1, COG4, COL27A1, COQ8B, CTCF, CTSA, CUTA, CYP20A1, DAG1, DAGLB, DAXX, DCPS, DDX19A, DDX19B, DDX24, DDX28, DGAT2, DHODH, DHX38, DLG4, DNAJB11, DNAJC1, DNTTIP1, DOCK7, DPEP2, DPEP3, DUS2, DVL2, DYM, E2F4, EGLN2, EIF2B4, EIF3C, EIF3CL, EIF3J, ELL3, ELMO3, ELP5, ENKD1, ENTR1, EXOC3L1, EXOSC6, FAM117B, FAM13A, FCSK, FETUB, FMO3, FRMD5, FRS3, G6PC2, GCK, GCKR, GFOD2, GIMAP4, GIMAP6, GIMAP7, GLS2, GMPPB, GNB1, GOLM2, GPBP1L1, GPR180, GRHL3, GSG1L, H1-1, H1-2, H1-6, H2AC1, H2AC4, H2AC6, H2BC1, H2BC3, H3C1, H3C2, H3C3, H4C1, H4C2, H4C3, HBS1L, HFE, HMGA2, HNF4A, HP, HPDL, HPR, HSD11B2, HYCC1, HYDIN, HYKK, HYPK, ICA1L, IFI27L1, IFI27L2, IGF2R, IL1RN, IL27, IL34, IL36A, IL36B, IL36G, IL36RN, IL38, IL6, IL6R, INKA1, INPP5E, IP6K1, IP6K2, IREB2, IRF5, IST1, ITPKC, KCNQ5, KCNT2, KCTD17, KCTD19, KDELR2, KIFC1, KLHL27, LAT, LCMT2, LEPR, LEPROT, LIPC, LIPG, LPA, LRRC36, LRRC41, LTBP4, MAP1A, MAP2K6, MAP3K4, MAPDA, MARVELD3, MAST2, MBNL1, MED20, MFAP1, MIA, MIP, MLLT10, MMACHC, MMP9, MOGAT2, MON1A, MST1, MST1R, MTSS2, MUTYH, MYO5B, NADK, NBEAL1, NCKIPSD, NEURL2, NFAT5, NFATC2IP, NFATC3, NHERF1, NICN1, NIPAL3, NLRP3, NMU, NOB1, NOSTRIN, NOTCH1, NPIPB6, NPIPB7, NPIPB8, NPIPB9, NSMCE2, NUMBL, NUPR1, OR2B11, ORM1, ORM2, OTUB2, PAFAH1B2, PAH, PARD6A, PCIF1, PCSK6, PDCL2, PDIA3, PDPR, PFDN6, PFKFB4, PGC, PHF1, PHF23, PHLPP2, PIK3R3, PLA2G15, PLEKHG4, PLEKHH3, PLG, PLTP, PMF1, PMF1-BGLAP, PMFBP1, PMPCA, PNLDC1, POMGNT1, PPIP5K1, PPM1G, PPM1K, PPP4R4, PRDX1, PRICKLE4, PRKN, PRMT7, PSD4, PSMC4, RAB37, RAB4B, RABEP2, RAC1, RAMP2, RANBP10, RBM6, RBMS2, RETREG3, RFLNA, RGL2, RHOA, RIN3, RIPOR2, RNF123, RPS18, RSPO3, RUNX3, SALL1, SBK1, SCGN, SEC16A, SERF2, SERINC4, SERPINA1, SERPINA10, SERPINA11, SERPINA6, SERPINA9, SF3B3, SGF29, SH2B1, SH2D7, SHE, SHKBP1, SIDT2, SKIDA1, SLC12A4, SLC12A5, SLC17A1, SLC17A2, SLC17A3, SLC17A4, SLC1A4, SLC22A1, SLC22A2, SLC22A3, SLC2A4, SLC35E2B, SLC7A6, SLC7A6OS, SMPD3, SNRPA, SNX13, SNX17, SNX21, SOD2, SPATA25, SPC25, SPG11, SPNS1, SPRYD4, SPTBN4, SRD5A3, SRRM1, ST3GAL2, ST3GAL4, STPG1, STRC, SULT1A1, SULT1A2, SYNGAP1, TAPBP, TAT, TBC1D2B, TCTA, TDRD10, TESK2, TFEB, TGDS, TMEM165, TMEM52, TMEM69, TMPRSS6, TNNC2, TOE1, TOMM6, TOMM7, TP53BP1, TPPP3, TRAIP, TRIM38, TSNAXIP1, TSPAN1, TTBK2, TUBG2, TUBGCP4, TUFM, TXNL4B, UBA7, UBE2C, UBE2Q1, UBR1, UQCRH, USP1, USP4, USP49, UVRAG, VAC14, VPS52, WDR12, WDR46, WDR76, WFDC3, WFDC9, WHRN, WTAP, WWP2, XPO6, YBX2, YKT6, ZBTB22, ZDHHC1, ZFHX3, ZNF19, ZNF23, ZNF335, ZNF513, ZNF546, ZNF664, ZNF780A, ZNF780B, ZNF821, ZPR1, ZSCAN29, ZSWIM1, ZSWIM3

Column: ADVS-11-2406670-s002.xlsx-ST29-Unnamed_8
Genes (425): AARS1, ABCA10, ABCA5, ABCA6, ABCA9, ABCB11, ABCG2, ABI2, ACADVL, ACAT2, ACD, ACOT8, ACTMAP, ADAR, AGPAT4, AHSG, AKNA, AKR1A1, ALDH1A2, AMIGO3, AMT, ANGPTL3, AP1G1, APOA4, APOA5, APOB, APOBR, APOC3, AQP9, ARHGAP10, ASB2, ASCL1, ATG4C, ATP2A1, ATP6V0A1, ATP6V0D1, ATP8B2, ATXN1L, ATXN2L, B3GALT4, BSN, BUD13, C16orf86, CALB2, CALML6, CAMK2B, CAMKV, CARF, CARMIL1, CARMIL2, CATSPER2, CAVIN1, CCDC163, CCND3, CD19, CD300LF, CDHR4, CDK11A, CELSR3, CENPT, CFAP74, CFH, CFHR1, CFHR2, CFHR3, CFHR4, CHRNB2, CHST4, CKMT1A, CKMT1B, CLDN7, CLEC18C, CLN3, CLOCK, CMTR2, COBLL1, COG4, COL27A1, COQ8B, CTCF, CTSA, CUTA, CYP20A1, DAG1, DAGLB, DAXX, DCPS, DDX19A, DDX19B, DDX24, DDX28, DGAT2, DHODH, DHX38, DLG4, DNAJB11, DNAJC1, DNTTIP1, DOCK7, DPEP2, DPEP3, DUS2, DVL2, DYM, E2F4, EGLN2, EIF2B4, EIF3C, EIF3CL, EIF3J, ELL3, ELMO3, ELP5, ENKD1, ENTR1, EXOC3L1, EXOSC6, FAM117B, FAM13A, FCSK, FETUB, FMO3, FNDC3A, FRMD5, FRS3, G6PC2, GCK, GCKR, GFOD2, GIMAP4, GIMAP6, GIMAP7, GLS2, GMPPB, GNB1, GOLM2, GPBP1L1, GPR180, GRHL3, GSG1L, H1-1, H1-2, H1-6, H2AC1, H2AC4, H2AC6, H2BC1, H2BC3, H3C1, H3C2, H3C3, H4C1, H4C2, H4C3, HBS1L, HFE, HMGA2, HNF4A, HP, HPDL, HPR, HSD11B2, HYCC1, HYDIN, HYKK, HYPK, ICA1L, IFI27L1, IFI27L2, IGF2R, IL1RN, IL27, IL34, IL36A, IL36B, IL36G, IL36RN, IL38, IL6, IL6R, INKA1, INPP5E, IP6K1, IP6K2, IREB2, IRF5, IST1, ITPKC, KCNQ5, KCNT2, KCTD17, KCTD19, KDELR2, KIFC1, KLHL27, LAT, LCMT2, LEPR, LEPROT, LIPC, LIPG, LPA, LRRC36, LRRC41, LTBP4, MAP1A, MAP2K6, MAP3K4, MAPDA, MARVELD3, MAST2, MBNL1, MED20, MFAP1, MIA, MIP, MLLT10, MMACHC, MMP9, MOGAT2, MON1A, MST1, MST1R, MTSS2, MUTYH, MYO5B, NADK, NBEAL1, NCKIPSD, NEURL2, NFAT5, NFATC2IP, NFATC3, NHERF1, NICN1, NIPAL3, NLRP3, NMU, NOB1, NOSTRIN, NOTCH1, NPIPB6, NPIPB7, NPIPB8, NPIPB9, NSMCE2, NUMBL, NUPR1, OR2B11, ORM1, ORM2, OTUB2, PAFAH1B2, PAH, PARD6A, PCIF1, PCSK6, PDCL2, PDIA3, PDPR, PFDN6, PFKFB4, PGC, PHF1, PHF23, PHLPP2, PIK3R3, PLA2G15, PLEKHG4, PLEKHH3, PLG, PLTP, PMF1, PMF1-BGLAP, PMFBP1, PMPCA, PNLDC1, POMGNT1, PPIP5K1, PPM1G, PPM1K, PPP4R4, PRDX1, PRICKLE4, PRKN, PRMT7, PSD4, PSMC4, RAB37, RAB4B, RABEP2, RAC1, RAMP2, RANBP10, RBM6, RBMS2, RETREG3, RFLNA, RGL2, RHOA, RIN3, RIPOR2, RNF123, RPS18, RSPO3, RUNX3, SALL1, SBK1, SCGN, SEC16A, SERF2, SERINC4, SERPINA1, SERPINA10, SERPINA11, SERPINA6, SERPINA9, SF3B3, SGF29, SH2B1, SH2D7, SHE, SHKBP1, SIDT2, SKIDA1, SLC12A4, SLC12A5, SLC17A1, SLC17A2, SLC17A3, SLC17A4, SLC1A4, SLC22A1, SLC22A2, SLC22A3, SLC2A4, SLC35E2B, SLC7A6, SLC7A6OS, SMPD3, SNRPA, SNX13, SNX17, SNX21, SOD2, SPATA25, SPC25, SPG11, SPNS1, SPRYD4, SPTBN4, SRD5A3, SRRM1, ST3GAL2, ST3GAL4, STPG1, STRC, SULT1A1, SULT1A2, SYNGAP1, TAPBP, TAT, TBC1D2B, TCTA, TDRD10, TESK2, TFEB, TGDS, TMEM165, TMEM52, TMEM69, TMPRSS6, TNNC2, TOE1, TOMM6, TOMM7, TP53BP1, TPPP3, TRAIP, TRIM38, TSNAXIP1, TSPAN1, TTBK2, TUBG2, TUBGCP4, TUFM, TXNL4B, UBA7, UBE2C, UBE2Q1, UBR1, UQCRH, USP1, USP4, USP49, UVRAG, VAC14, VPS52, WDR12, WDR46, WDR76, WFDC3, WFDC9, WHRN, WTAP, WWP2, XPO6, YBX2, YKT6, ZBTB22, ZDHHC1, ZFHX3, ZNF19, ZNF23, ZNF335, ZNF513, ZNF546, ZNF664, ZNF780A, ZNF780B, ZNF821, ZPR1, ZSCAN29, ZSWIM1, ZSWIM3
